Source: Rummagene, which extracts columns of genes from supplementary tables. Genes are given as human symbols even where the study used another organism, and not in the table's order.

Genes (67): ASH1L, ASH2L, CARM1, CXXC1, DOT1L, DYDC1, DYDC2, EEF1AKMT1, EEF1AKMT2, EEF2KMT, EHMT1, EHMT2, EZH1, EZH2, FBL, FBXO11, GNMT, HEMK1, HNMT, IRF4, KMT2A, KMT2C, KMT2E, KMT5A, KMT5B, KMT5C, MEN1, NNMT, NSD1, NSD2, NSD3, PEMT, PNMT, PRDM16, PRDM2, PRDM6, PRDM7, PRDM9, PRMT1, PRMT2, PRMT3, PRMT5, PRMT6, PRMT7, PRMT8, RBBP5, RNMT, SETD1A, SETD1B, SETD2, SETD3, SETD4, SETD6, SETD7, SETDB1, SETDB2, SETMAR, SMYD2, SMYD3, SUV39H1, SUV39H2, TFB1M, TFB2M, TRMT1, WDR5, WDR77, WDR82
Column: 41467_2022_28809_MOESM15_ESM.xlsx-Fig_1b-Gene

Genes (18): ACSL4, AIFM2, AKR1C3, ALOX15, ALOX5, CBS, CISD1, EMC2, FANCD2, GCLC, GLS2, GSS, HMGCR, PTGS2, RPL8, SAT1, TFRC, TP53
Column: 41467_2022_28809_MOESM15_ESM.xlsx-Fig_5b-Gene

Genes (25): ACSL4, AIFM2, AKR1C3, ALOX15, ALOX5, CHAC1, CISD1, CS, DPP4, EMC2, FANCD2, GCLC, GCLM, GLS2, GPX4, GSS, HSPB1, LPCAT3, NCOA4, NFE2L2, PTGS2, SAT1, SLC7A11, TFRC, TP53
Column: 41467_2022_28809_MOESM15_ESM.xlsx-Fig_5g-Gene

Genes (69): ASH1L, ASH2L, CARM1, CXXC1, DOT1L, DPY30, DYDC1, DYDC2, EEF1AKMT1, EEF1AKMT2, EEF2KMT, EHMT1, EHMT2, EZH1, EZH2, FBL, FBXO11, GNMT, HEMK1, HNMT, IRF4, KMT2A, KMT2C, KMT2E, KMT5A, KMT5B, KMT5C, MEN1, NNMT, NSD1, NSD2, NSD3, PEMT, PNMT, PRDM16, PRDM2, PRDM6, PRDM7, PRDM9, PRMT1, PRMT2, PRMT3, PRMT5, PRMT6, PRMT7, PRMT8, RBBP5, RNMT, SETD1A, SETD1B, SETD2, SETD3, SETD4, SETD6, SETD7, SETDB1, SETDB2, SETMAR, SMYD2, SMYD3, SUV39H1, SUV39H2, TFB1M, TFB2M, TRMT1, TRMT11, WDR5, WDR77, WDR82
Column: 41467_2022_28809_MOESM15_ESM.xlsx-Supp_Fig1c-Unnamed_1; 41467_2022_28809_MOESM4_ESM.xlsx-GO_N_METHYLTRANSFERASE_ACTIVITY-PROBE
Caption: of 111 COPD patients with smoking history and 40 smoker controls (Supplementary Fig. 1a) (GSE769**2**)  Supplementary Data 2

Genes (65): ASH1L, ASH2L, CARM1, CXXC1, DOT1L, DYDC1, DYDC2, EEF2KMT, EHMT1, EHMT2, EZH1, EZH2, FBL, FBXO11, GNMT, HEMK1, HNMT, IRF4, KMT2A, KMT2C, KMT2E, KMT5A, KMT5B, KMT5C, MEN1, NNMT, NSD1, NSD2, NSD3, PEMT, PNMT, PRDM16, PRDM2, PRDM6, PRDM7, PRDM9, PRMT1, PRMT2, PRMT3, PRMT5, PRMT6, PRMT7, PRMT8, RBBP5, RNMT, SETD1A, SETD1B, SETD2, SETD3, SETD4, SETD6, SETD7, SETDB1, SETDB2, SETMAR, SMYD2, SMYD3, SUV39H1, SUV39H2, TFB1M, TFB2M, TRMT1, WDR5, WDR77, WDR82
Column: 41467_2022_28809_MOESM15_ESM.xlsx-Supp_Fig1c-Unnamed_2; 41467_2022_28809_MOESM4_ESM.xlsx-GO_N_METHYLTRANSFERASE_ACTIVITY-GENE_SYMBOL
Caption: of 111 COPD patients with smoking history and 40 smoker controls (Supplementary Fig. 1a) (GSE769**2**)  Supplementary Data 2

Genes (28): ACSL4, AIFM2, AKR1C3, ALOX15, ALOX5, CBS, CHAC1, CISD1, CS, DPP4, EMC2, FANCD2, GCLC, GCLM, GLS2, GPX4, GSS, HMGCR, HSPB1, LPCAT3, NCOA4, NFE2L2, PTGS2, RPL8, SAT1, SLC7A11, TFRC, TP53
Column: 41467_2022_28809_MOESM15_ESM.xlsx-Supp_Fig_18b-Unnamed_1

Paper: PMC8921220
